Paper: PMC13043893 (part 1 of 2)
Source: Rummagene, which extracts columns of genes from supplementary tables. Genes are given as human symbols even where the study used another organism, and not in the table's order.

Column: 41698_2026_1391_MOESM2_ESM.xlsx-A_Proteome-1_Mass_spectrometry
Genes (259): S100A2, HNRNPA1, PPIA, HSP90AA1, ITGB4, ILF3, CCT2, PRMT1, SRSF1, DHX9, SF3B1, UBA1, AK2, SFN, ALDOA, FBL, ATL3, XRCC5, RUVBL2, PRDX4, LIMA1, RAB11B, DSP, ALDH2, EEF2, YWHAZ, EEF1A1, ATP2A2, TCP1, RPL12, RCC1, CYCS, CTSC, CFL1, TRIM28, YWHAE, KPNB1, NME1-NME2, GOT1, CYB5R3, ETFB, SLC25A5, RPS27A, PDIA4, RBMX, FLNA, SLC25A24, OGDH, CTSB, H2AZ2, GANAB, SNRNP200, SLC7A5, ECH1, CAPZB, ACADVL, ACTN4, PHB1, TXNDC5, ATAD3A, PKM, LONP1, UBA2, DDX5, ACLY, RAN, XRCC6, TUBA1A, FASN, LMNB1, HSD17B4, LMAN2, ACTN1, YWHAQ, CANX, H2AC25, EVPL, SND1, RTCB, TUFM, CD44, PABPC1, TUBB4B, ATP1B3, PHB2, SSBP1, FSCN1, ANXA3, SGTA, LAMB3, TMEM43, ANXA1, HNRNPM, PRDX1, HYOU1, CLTC, ATP5F1A, DLD, ANPEP, PDIA6, VIM, HSPA8, LMNA, PDIA3, UQCRC2, ANXA2, SPTBN1, MYO1B, NUCLEOLIN, HSPE1, ATP5F1C, SOD2, ACTC1, STOML2, EIF4A1, HNRNPH1, PLEC, ENO1, CCT4, SNRPA, P4HB, HK1, ANXA5, DHX15, OAT, UGGT1, GNAI2, HSPB1, GNB1, SLC3A2, BZW1, RPN1, ACTB, HADHB, PSIP1, PRKCSH, IMMT, PRDX5, SYNCRIP, THBS1, PRKDC, RAB14, EEF1G, DDX39B, RPS3, THRAP3, ERP29, SF3B3, LMNB2, KRT15, TKT, RTN4, HSPD1, MDH1, TPR, HNRNPD, LAMC2, HSPA5, GAPDH, ATP5PO, SPTAN1, SLC25A3, SFPQ, HSP90AB1, SUPT16H, ATP5F1B, RAB7A, H2BC18, KRT18, MATR3, TPI1, VCP, HNRNPU, EIF2S3, EGFR, CS, ERO1A, SERPINB5, CCT3, HNRNPA3, VDAC2, HNRNPK, DLST, HADHA, GOT2, ILF2, MYH9, HNRNPUL2, GBA1, BSG, VDAC1, DDOST, RPS25, MYDGF, HSPA9, DDX17, PARP1, RACK1, SQOR, LMAN1, RPN2, ACO2, UQCRC1, CTSD, NPM1, PRDX3, CALR, HNRNPC, ELAVL1, SDHA, LRPPRC, LDHB, RBM14, SHMT2, PPIB, DYNC1H1, RAP1B, DHCR7, EPRS1, APMAP, PSMA1, RPSA, TUBB, HSPA1B, PRPF19, FLNB, GLUD1, CAV1, ATP1A1, AHNAK, LGALS1, HNRNPL, PC, EFTUD2, CCT5, RAB1A, RUVBL1, APP, ACTR3, IQGAP1, NUMA1, ERP44, MANF, SSRP1, HSP90B1, SMS, CCT8, PTBP1, MDH2, CCT6A, RPLP0, PFN1, SERPINH1, CKAP4, LDHA, MCM2, GSTP1, HNRNPA2B1, NAT10

Column: 41698_2026_1391_MOESM2_ESM.xlsx-A_Proteome-Unnamed_3
Genes (145): LMAN2, RPS27A, HK1, EEF1G, DSP, HNRNPD, PLEC, HNRNPU, SMS, ACTN1, HSPB1, HYOU1, H2AZ2, ACTC1, HNRNPA3, NPM1, CCT4, PDIA4, MYO1B, LMNB1, DDX39B, NME1-NME2, HADHA, GANAB, PRDX1, TPR, HSPA8, HSP90AB1, HSPA5, NUCLEOLIN, ACTR3, CTSD, HNRNPK, RPS3, SFPQ, KRT15, ILF3, ITGB4, LMNA, SF3B1, CANX, RAB7A, RTCB, UBA2, RAB1A, LGALS1, MDH2, SLC25A5, VCP, PPIB, KRT18, MDH1, CKAP4, PTBP1, AHNAK, LDHA, TRIM29, PRKDC, ALDOA, H2BC18, FSCN1, ACTN4, TUBB4B, ENO1, EEF2, CALR, SLC7A5, PSMA1, YWHAZ, ANXA2, TUBA1A, HSPD1, YWHAE, KRT6B, HNRNPA1, SERPINH1, HNRNPA2B1, YWHAQ, TKT, ANXA1, MYH9, PDIA6, LMNB2, SPTAN1, MATR3, HNRNPH1, SLC3A2, KRT10, NAT10, HSPE1, SQOR, PLS3, HADHB, RAN, HSP90B1, EGFR, TUFM, HNRNPM, FLNA, VDAC1, CS, H2AC25, LRPPRC, PDIA3, LDHB, ACTB, RPN1, XRCC5, GLUD1, G6PD, ATP5F1B, PHB2, SGTA, EEF1A1, RTN4, PKM, ATP1A1, OAT, ATP2A2, HNRNPC, HSPA1B, SHMT2, P4HB, VDAC2, HNRNPL, DHX9, CLTC, FASN, PPIA, GOT2, ITGA6, CCT8, GAPDH, GBA1, HSPA9, VIM, CCT5, EVPL, RAP1B, HSP90AA1, PHB1, APP, SFN, ATP5F1A, FLNB

Column: 41698_2026_1391_MOESM2_ESM.xlsx-A_Proteome-Unnamed_5
Genes (146): HSP90AB1, PFN1, SQOR, TAGLN2, FASN, CS, CTSD, S100A11, RAB11B, TPI1, FSCN1, PGAM1, TRIM29, PDIA4, LEMD2, EEF1G, VDAC2, KRT15, YWHAQ, FLNB, PLS3, PDIA3, ITGB4, ACLY, CLTC, ACTN4, KRT10, SERPINB5, HNRNPK, NUCLEOLIN, ENO1, VDAC1, GANAB, MYH9, SHMT2, VCP, EIF4A1, LGALS1, KRT6B, ANXA2, SLC3A2, ATP1A1, SPRR1B, DSP, RPL5, TKT, SPTAN1, EVPL, GOT2, PGM1, RAB1A, HSPD1, YWHAE, IVL, MDH1, TUFM, FLNA, HSPA1B, HK1, LDHB, HSPA9, ACTC1, CKAP4, MYOF, PPIA, RAN, RAB7A, SFN, CPT2, AHNAK2, HSPB1, A2ML1, TGM1, SGTA, HNRNPA2B1, S100A8, GAPDH, PGK1, CCT4, HSPA5, RPLP0, HADHB, CALR, APP, PTK7, PSMA1, PRKDC, LMNA, AHNAK, H2BC18, P4HB, PPIB, IQGAP1, PFAS, PKM, PKP1, LDHA, NME1-NME2, PA2G4, PLEC, MSN, EEF1A1, RPS27A, TUBA1A, RPS3, HNRNPC, RTCB, JUP, HNRNPU, RPS3A, NPM1, ANXA1, TUBB4B, KRT18, PPL, HSP90B1, ACTB, EEF2, GBA1, MDH2, PRDX1, SLC25A5, ALDOA, HSP90AA1, FABP5, EPPK1, RPSA, YWHAZ, HNRNPA1, CCT5, PHB1, ACTN1, H2AZ2, GSTP1, HSPA8, HADHA, H2AC25, CFL1, KRT1, ATP5F1B, ATP5F1A, PHB2, ACO2, LMAN2, UBA2, SMS

Column: 41698_2026_1391_MOESM2_ESM.xlsx-A_Proteome-Unnamed_7
Genes (243): LGALS3BP, ANXA2, PRKCSH, HADHB, HSPD1, ATP5F1B, NAT10, YKT6, HSP90AA1, EEF2, TPR, NPM1, LGALS1, SGTA, EEF1G, ACTC1, TKT, HNRNPM, HSD17B4, LMAN1, APMAP, THRAP3, TRAP1, H2AC25, CAPZB, RPN1, MYO1B, RAN, NNT, SF3B3, THBS1, SQOR, APP, HNRNPA2B1, SERPINB5, GOT1, KRT15, DLAT, CSE1L, HSP90B1, EEF1A1, XRCC5, ENO1, GBA1, DDX39B, LAMB3, HADHA, PPIA, HNRNPU, EIF4A1, ATP1A1, SF3B1, STOML2, RAB11B, VCP, NME1-NME2, ECHS1, PRKDC, ETFA, CTNNA1, VDAC3, UGGT1, ACAT1, ALDOA, MDH2, CANX, HSD17B10, TPI1, HSPA5, MYH9, CLTC, CAVIN1, CAV1, HNRNPH1, RAB14, SLC7A5, VIM, ATP5F1A, FLNB, LMAN2, PSMA1, GAPDH, YWHAE, CKAP4, MAOA, GLUD1, HYOU1, RAP1B, EGFR, YWHAQ, CCT4, HSPB1, GBP1, RTCB, AK4, CYCS, RPN2, PGK1, HK1, SYNCRIP, HNRNPL, VDAC1, PRDX4, PRDX5, DHX9, SLC25A11, AHNAK, SNRNP200, FLNA, HSPA1B, EPPK1, RABGAP1, ACSL3, PLEC, RBM14, GNB1, GSTP1, HSPA9, GNAI2, CTSB, CTSD, HSPE1, HNRNPA3, FSCN1, XRCC6, UBA2, MATR3, H2BC18, PDIA6, ACTN1, SMS, TUBB4B, CYB5R3, DDOST, OGDH, GRPEL1, DLST, KPNB1, NUCLEOLIN, HSPA8, HNRNPD, IMMT, SFN, GANAB, ATP5PB, SPTBN1, ACTB, PKM, SNRPA, TRIM29, CYC1, RPS3, HNRNPC, PRDX3, CCT5, TUFM, UQCRC2, CFL1, LRPPRC, OAT, HNRNPUL2, CALR, CCT8, VDAC2, ERP44, LIMA1, ACTN4, ALDH18A1, SPTAN1, DDX17, AK2, HNRNPA1, TUBA1A, HSP90AB1, KRT10, SLC25A3, ETFB, TCP1, RTN4, FH, P4HB, C1QBP, DLD, PRDX1, RPS27A, PDIA4, MYOF, ITGB4, SSBP1, LMNB1, RAB7A, TFRC, ANXA5, ACADVL, G6PD, KRT18, ANXA1, SRC, ILF3, MDH1, PHB1, SLC25A5, GOT2, CS, PHB2, SDHA, RBMX, LMNA, ECH1, TRIM28, LDHA, RAB1A, ALDH2, SERPINH1, NUMA1, FASN, PDIA3, ATAD3A, OXCT1, HNRNPK, EFTUD2, SLC3A2, PFN1, PTBP1, SHMT2, SFPQ, H2AZ2, LMNB2, ATP2A2, DSP, NONO, LDHB, ATP5PO, TXNDC5, PRPF19, EVPL, UQCRC1, JUP, SND1, YWHAZ, ACO2, ILF2, PPIB

Column: 41698_2026_1391_MOESM2_ESM.xlsx-A_Proteome-Unnamed_9; 41698_2026_1391_MOESM2_ESM.xlsx-D_PeCa_exclusive-Proteome
Genes (104): TUBB4B, ENO1, PRDX1, SLC3A2, RAB1A, CALR, ITGB4, GOT2, YWHAE, HNRNPC, DSP, SMS, HNRNPU, PSMA1, ACTN1, KRT15, ANXA1, RAN, SPTAN1, CLTC, H2AZ2, LDHA, FSCN1, CKAP4, SFN, PDIA4, PKM, EEF2, P4HB, SHMT2, PDIA3, MDH2, H2BC18, TKT, AHNAK, APP, TUFM, EEF1A1, H2AC25, ACTN4, PHB1, ACTB, HSP90B1, SLC25A5, NME1-NME2, LMNA, CS, FLNA, HSP90AA1, UBA2, VDAC2, HSPA9, CTSD, VDAC1, NPM1, HSPD1, HADHA, NUCLEOLIN, RPS3, ACTC1, SGTA, MDH1, HADHB, YWHAQ, HSPA8, HNRNPK, LGALS1, ANXA2, CCT5, HSP90AB1, PPIA, EVPL, KRT18, RPS27A, RTCB, FLNB, RAB7A, HSPA1B, HK1, GANAB, YWHAZ, HSPB1, LDHB, SQOR, GBA1, HNRNPA2B1, HNRNPA1, VCP, PRKDC, ALDOA, CCT4, ATP5F1A, LMAN2, ATP1A1, TUBA1A, PPIB, PHB2, GAPDH, ATP5F1B, FASN, EEF1G, MYH9, HSPA5, PLEC

Column: 41698_2026_1391_MOESM2_ESM.xlsx-A_Proteome-2_Mass_spectrometry
Genes (97): HADHB, LGALS3, HSP90B1, PLEC, HSP90AA1, GNB1, EIF4A1, HNRNPM, KHDRBS1, SHMT2, VAPA, HSPB1, BSG, ATP1A1, GSTP1, PTBP1, CAV1, HNRNPA2B1, SFPQ, DDX39A, HSPE1, LGALS7B, SLC3A2, BCAP31, PRDX1, VDAC2, HNRNPK, NUCLEOLIN, CD44, ACTBL2, PDIA3, H2BC26, TUBB, TUBA1C, HNRNPU, HSPA5, HSPA9, RAB11B, TRIM29, GOT2, VDAC1, HSPD1, FABP5, HSP90AB1, HNRNPH1, DDX5, HNRNPC, TUFM, RAB7A, YWHAZ, LMNA, SSBP1, P4HB, DDOST, HNRNPH3, SNRPD1, ILF2, HNRNPL, CKAP4, ATP5F1A, RPS27A, HNRNPDL, EEF1A2, PDIA6, GPNMB, CANX, PPIB, SRSF3, GLUD1, GAPDH, LGALS1, CYCS, ERP44, CALR, NPM1, SYNCRIP, H4C16, PHB1, KRT18, YWHAG, S100A2, ANXA2, MDH2, RAP1B, HNRNPD, HADHA, HNRNPA1, HNRNPAB, SFN, SERPINH1, HSPA8, NONO, LAMP1, RAN, SLC25A5, ATP5F1B, GANAB

Column: 41698_2026_1391_MOESM2_ESM.xlsx-A_Proteome-Unnamed_13
Genes (111): LMNB1, HNRNPL, TUBA1C, CALR, HSPD1, PKM, PDIA3, AHNAK, PHB1, EPHX1, LGALS1, HNRNPK, YWHAG, CTSD, YWHAZ, SSBP1, SHMT2, H4C16, CYCS, LGALS7B, HNRNPA2B1, ANXA1, NUCLEOLIN, DDOST, ACTBL2, CFL1, RPS27A, HNRNPA1, ALDOA, PTGES, FLNB, CANX, EEF1D, PDIA6, GANAB, GAPDH, ITGB1, S100A11, HNRNPF, HSP90AB1, ACTN4, PGK1, HNRNPH1, SET, GLUD1, XRCC5, H2BC26, ATP1A1, SYNCRIP, HNRNPU, RAP1B, NME1, PRDX1, HSP90B1, P4HB, RAN, DDX39A, LMNA, DDX5, MYH9, NONO, HNRNPH3, HNRNPC, CCT4, HSPA9, TUFM, GSTP1, ATP5F1A, BCAP31, GOT2, EEF1G, NPM1, HNRNPD, VDAC2, SRSF3, PLEC, PPIB, TAGLN2, SLC2A1, SLC25A5, TUBB, VDAC1, MDH2, ANXA2, HSPA8, AKR1C1, EEF1A2, HSPE1, HSPB1, SLC3A2, LGALS3, EIF4A1, RPSA, RAB11B, TPI1, HSP90AA1, SLC1A5, RAB7A, ATP5F1B, HNRNPA3, YWHAE, CAV1, ENO1, TKT, HSPA5, PCNA, PPIA, LDHA, TACSTD2, CKAP4, PTBP1

Column: 41698_2026_1391_MOESM2_ESM.xlsx-A_Proteome-Unnamed_15
Genes (118): GANAB, HNRNPU, GSTP1, P4HB, HSP90AA1, NME1, HNRNPD, TKT, LMNA, CFL1, HNRNPK, HSP90AB1, HNRNPA2B1, BCAP31, NPM1, ATP5F1B, RPSA, ENO1, HNRNPL, HSPB1, SET, TUBB4B, RAN, EEF2, PRDX1, HSPA9, DDOST, CTSD, DDX5, TAGLN2, HNRNPA1, MDH2, LGALS7B, ANP32B, HNRNPF, LGALS3, CKAP4, PPIB, S100A11, XRCC5, TACSTD2, HNRNPC, CYCS, SYNCRIP, SRSF3, YWHAZ, EEF1D, PCNA, ALDOA, LDHA, YWHAE, FLNB, HSPD1, HSPE1, COX4I1, PGK1, PKM, AKR1C1, AHCY, ACTBL2, PLEC, RPS3, H4C16, TUBA1C, CD44, S100P, LDHB, AKR1B1, RAB7A, AHNAK, EEF1A2, GOT2, NONO, PDIA3, MYH9, YWHAG, PTBP1, VDAC2, SLC25A5, TUFM, NUCLEOLIN, ANXA1, ACTN4, TPI1, GAPDH, DDX39A, CANX, CCT4, CCT7, SLC3A2, RAP1B, EEF1B2, SFN, PPIA, ANXA2, H2BC26, LMNB1, ERP44, PHB1, EEF1G, PTGES, HSPA5, EIF4A1, RAB11B, IDH1, ATP1A1, HSP90B1, GLUD1, HSPA8, S100A2, VDAC1, RPS27A, HNRNPH1, EPHX1, ITGB1, ATP5F1A, PGAM1, TUBB

Column: 41698_2026_1391_MOESM2_ESM.xlsx-A_Proteome-Unnamed_17
Genes (68): HNRNPA1, HNRNPC, NUCLEOLIN, HSPA5, RAB11B, VDAC1, GAPDH, HSPA8, EEF1A2, PTBP1, HSP90AB1, GANAB, YWHAZ, HNRNPL, HSPD1, GLUD1, CYCS, LMNA, DDOST, HSPE1, NONO, ACTBL2, LGALS3, HSP90AA1, BCAP31, LGALS7B, TUFM, HNRNPA2B1, HSPA9, TUBA1C, SYNCRIP, HSPB1, ATP5F1A, ATP1A1, PDIA3, SLC3A2, PRDX1, ATP5F1B, GOT2, DDX39A, RAB7A, RAP1B, H2BC26, VDAC2, CKAP4, GSTP1, RAN, PPIB, DDX5, CANX, MDH2, HNRNPU, PHB1, PLEC, NPM1, TUBB, YWHAG, HSP90B1, SLC25A5, P4HB, EIF4A1, HNRNPD, SRSF3, HNRNPH1, RPS27A, H4C16, HNRNPK, ANXA2

Column: 41698_2026_1391_MOESM2_ESM.xlsx-B_Secretome-1_Mass_spectrometry
Genes (293): NDUFA13, GAPDH, SFN, PEDS1-UBE2V1, CACYBP, AARS1, CAPN2, GMPS, MTAP, ACTN1, CHERP, RAB7A, GSTP1, MSN, DLD, PGD, USP14, AKR1B1, PDLIM1, UROD, AHNAK, OTUB1, FSCN1, ANP32B, CYCS, PGM2, NUDC, HSPA9, CLIC1, LAP3, PCBP1, PGLS, ACO1, PLS3, RCC2, PSMB1, EEF1G, TAGLN2, PDIA3, UBE2M, HSPD1, PSME1, HSPA1B, ACTL6A, YWHAG, EVPL, PRDX5, VCL, PGAM1, NOMO2, PPA1, ARF1, SPTBN1, ANXA5, PEBP1, PRDX2, HSPH1, CST3, ANXA4, GSTO1, FDPS, UBA1, LDHB, CBR1, ARHGDIA, FABP5, TRAP1, CCT8, DDX39B, EIF4A1, XRCC5, AHSA1, PSMA3, EIF5A, TXNDC17, GLOD4, NSFL1C, SND1, FLNB, RAB11B, CLSTN1, PRDX3, ANXA6, H2AZ2, MYH9, GLO1, LTA4H, PKM, CLTC, NME1-NME2, SRI, RNPEP, PSMD11, S100A6, CAPNS1, SORD, GSS, FN1, XRCC6, PRDX6, HARS1, SHMT2, PPP2R1A, TKT, CAPZA1, IPO9, ECH1, ARPC4, CCT6A, PSMB6, IK, COTL1, FASN, SPTAN1, AHCY, GART, WARS1, CFL1, ACTR3, RBBP4, PDIA4, ALDH2, CTSC, ACTC1, MDH2, NUTF2, SH3BGRL3, ADH5, TLN1, TALDO1, YWHAZ, UCHL1, RPS3, TPI1, RPL12, HSPA8, KPNB1, CCT7, PGM1, ACLY, MDH1, COPA, PCNA, HSP90AB1, TUBA1A, PYGL, RPL5, CAPZB, WDHD1, TXN, HSPE1, HSPA4, PRMT1, CCT4, MEMO1, PCMT1, XPO1, ALDOC, DPYSL2, NDRG1, PSMA5, H2BC18, CS, TARS1, PSMA1, GNPDA1, EEF1D, GPI, DPP3, CLEC16A, BLVRA, PNP, RPLP0, ENO1, CSE1L, PRDX1, PA2G4, YWHAE, GARS1, ANP32A, ANXA7, PFN1, YWHAH, FTH1, ATIC, CAP1, MVP, RAD23B, RMDN1, S100A10, PLEC, S100A2, ALDOA, NNMT, HNRNPA2B1, TGFBI, NAMPT, GOT1, WDR1, EIF6, PSMA4, CTSD, TUBB4B, PARK7, KRT15, FKBP4, GOT2, STIP1, VIM, CLIC4, CCT5, VCP, HSP90AA1, PPP3CA, NASP, CNDP2, YWHAB, HSPA5, TIMP1, PSMB2, MIF, TPP2, RACK1, SERPINB5, EEF1A1, P4HB, ANXA3, UBE2K, PSMB4, CCT3, NPEPPS, RPS4X, PPIA, TCP1, ACTB, YWHAQ, ACTN4, HSP90B1, NUDT5, AP2B1, CDC42, RAC1, FH, PAICS, ARPC2, RPS27A, FLNA, ACAT2, EEF2, PTBP1, SMS, IDH1, PSMB5, APEH, UBE2N, PGK1, PYGB, LGALS1, ANXA2, S100A11, PSAT1, SET, SOD2, PEPD, GTF2H4, CCT2, CAND1, UGP2, RNH1, AK2, PDCD6IP, ACSL1, EZR, ABCE1, TPM3, ANXA8, PTPA, SSB, RAN, IPO5, SERPINB6, ACO2, EIF4G1, GDI2, CAPN1, PSMA6, TF, DDB1, ANXA1, LDHA, GLUD1, PSMA7, LMNA

Column: 41698_2026_1391_MOESM2_ESM.xlsx-B_Secretome-Unnamed_3
Genes (207): DKK3, RAB7A, CLIC1, GSS, HSPE1, UBE2N, NECTIN2, CTSC, PCSK9, ANP32B, ACTB, PRDX5, SEMA4B, P4HB, GGCT, ME1, EIF6, PPIA, KPNB1, HSPA8, RACK1, PFN1, LAP3, MDH2, MTAP, UROD, PPT1, CNDP2, GDA, BCHE, ABHD14A-ACY1, UGP2, RMDN1, YWHAZ, GSTP1, ACAT2, HSPA1B, HEXB, DDX39B, LTA4H, GSN, FKBP1A, F11R, HSPA5, HEXA, GDI1, ANXA5, CD109, HSPA13, RNPEP, CAND1, ARHGDIA, UBE2D3, RNH1, PGK1, SERPINB7, PNP, CHERP, GLOD4, PGLS, GOT2, MDH1, UBE2K, HMGCS1, GNS, SFN, CENPB, MYDGF, GANAB, CYRIB, BCAM, LDHB, FDPS, OTUB1, MAGEA4, APEH, ANXA4, CSTA, NPC2, IFI30, CFL1, PLTP, S100A11, DDB1, YWHAQ, PEBP1, ADSS2, CCN1, TIMP1, LDHA, GLO1, TALDO1, GPI, FSCN1, GART, AKR1A1, PARK7, GDI2, FASN, CTSZ, NDUFA13, EGFR, CALR, PCMT1, GGH, ALDOC, TUBB4B, ALCAM, ENO3, IDH1, AK1, NQO2, YWHAG, NPEPPS, CSE1L, ANP32A, B2M, MSLN, CST3, PCNA, ALDOA, GNPDA1, FH, DDR1, PTK7, CD44, TXNDC17, GLRX3, YWHAB, DPP3, ANXA8, NUDT5, WDR1, SOD1, YES1, PSMD5, PRDX6, PEPD, PEDS1-UBE2V1, RPS27A, BPNT1, CPA4, LRRC8E, CTSD, PTX3, RPS3, PLXNB2, PTGR1, CLCA2, TUBA1A, TXN, CBR1, ANXA1, CAD, COTL1, TPM4, GM2A, YWHAH, PLOD1, HSPB1, EFNB1, CA2, S100A2, SERPINB6, GOT1, HSP90AA1, PGM1, PGM2, S100A6, TKT, RAN, PKM, CTSB, IK, ANXA3, LGMN, TF, ERP44, SDC4, ENO1, MIF, LGALS1, BGN, NASP, CSTB, TPI1, GAPDH, RPS25, HPRT1, HSPD1, FABP5, RBBP4, LRP1, MAT2A, PGAM1, PROCR, AKR1C1, TPM3, AKR1B1, YWHAE, GSTO1, PSAT1, HNRNPF, FUCA2, PGD, AHCY, MEMO1

Column: 41698_2026_1391_MOESM2_ESM.xlsx-B_Secretome-Unnamed_5
Genes (209): ANP32A, XPO1, ACTB, LGMN, UBE2D3, PCNA, LDHB, NECTIN4, ULBP2, MDH2, PEBP1, APEH, NDUFA13, HSPB1, VCL, DDX39B, HSPA5, CRABP2, ADAM10, UBA1, GSR, RPS4X, UBE2L3, GSTO1, PEPD, SEMA4B, PLS3, GCLC, MYDGF, IFI30, RPS27A, PGM1, PSMA4, GNS, SFN, CDH1, EIF6, YES1, HSPD1, BCAM, NME1-NME2, RPS25, A2ML1, TPP2, ANP32B, HNRNPF, GDA, SORD, IK, COTL1, GLOD4, CFL1, CTSL, HEXB, NAPRT, NPC2, CPA4, IL1RN, SOD1, RACK1, LTA4H, NUDT5, EFNA1, PGM2, LGALS1, CST3, ALDOC, UGP2, TPP1, HSP90AA1, CTSD, ALCAM, PCDH1, PLOD1, RAN, YWHAE, EFNB1, TAGLN2, TXN, CALU, P4HB, GDI2, ANXA1, PRDX2, ARHGDIB, PSAT1, PPP3CA, HEXA, ALDOA, CAPZB, PRKCSH, GDI1, KPNB1, VCP, NPEPPS, TALDO1, FSCN1, LMAN2, DPP3, RPS3, AHCY, GLO1, HSP90B1, ERP44, CD44, PEDS1-UBE2V1, CLTC, SERPINB13, GOT1, LCN2, BGN, MDH1, ACAD9, PITPNB, ACO2, RNPEP, RBBP4, EGFR, SERPINB7, CSE1L, GM2A, ENO1, HSPA8, IDH1, HSPH1, B2M, MTAP, EEF1G, GOT2, FAT2, TPI1, SHMT2, ERAP1, SPINT1, GANAB, PGAM1, EFEMP1, TKT, TIMP1, PPIA, PLXNB2, LYPD3, TYMP, SPARC, AK1, PGK1, ADH5, CSTB, CTSB, PSMD11, FH, CHERP, PYCR1, AKR1B1, GGH, CBR1, ARF1, CD109, PRDX1, HSPA1B, PARK7, AKR1B10, YWHAZ, RNH1, FABP5, LDHA, GSN, TUBB4B, GGCT, PFN1, DLD, RAD23B, CTSA, CNDP2, MANBA, PKM, DSC2, PGD, CTSC, CAND1, MRPL20, SERPINB5, LGALS3BP, TXNRD1, FKBP9, GPI, FASN, GSTP1, EML2, KLK8, CALR, ASAH1, NAMPT, PRDX5, HSPA4, CENPB, HSPE1, PLEC, WDR1, PLTP, CA2, RMDN1, SERPINB2, DDB1, GAPDH, ARHGDIA, TUBA1A, TF, ACO1

Column: 41698_2026_1391_MOESM2_ESM.xlsx-B_Secretome-Unnamed_7
Genes (235): GSTO1, CSTB, TIMP1, CALR, RPS4X, EIF6, GSN, AKR1A1, CSE1L, CRYZ, YES1, CTSB, PRDX3, RPS27A, YWHAG, HSPA1B, ECH1, TXN, RPS25, PSAT1, FAH, PCNA, PCMT1, CLIC1, CA2, PSMA4, ALDH2, CBR1, AKR1B1, ME1, TKT, PREP, GDI1, PLTP, TUBB4B, GSR, TFRC, DLD, ERP44, DDR1, YWHAB, MTAP, VCP, RBBP4, ABHD14A-ACY1, CTSD, HEXB, LGALS3BP, ESD, ACTB, PLOD1, PSMD11, PLS3, SFN, GDI2, ACO1, PRKCSH, LDHB, PKM, COTL1, ALCAM, CAPN2, SPARC, CPA4, ENO3, RAP1GDS1, RPS3, PEBP1, PEDS1-UBE2V1, LGALS1, YWHAQ, DDB1, XPO1, CLTC, ANP32B, FLRT3, CNDP2, MDH2, NUDT5, LAP3, FABP5, HSPA5, OXCT1, RABGAP1, CFL1, PARK7, ANP32A, TPI1, HSPD1, CAND1, UBE2K, OTUB1, CD44, CST3, PGLS, AK2, EGFR, FH, MEMO1, HSPE1, EVPL, ARHGDIA, IDH1, CMBL, ULBP2, HEXA, GOT2, IK, GM2A, ANXA1, KRT15, YWHAE, SHMT2, HSPA4, GGH, ADH5, CAPZB, RMDN1, HMGCS1, TF, SOD1, PGK1, VCL, GGCT, TPP1, TXNRD1, PGM1, NME1-NME2, CYRIB, PITPNB, CTSC, EFNB1, PPA1, APEH, ARF1, PGM2, GCLC, FASN, WDR1, GPI, CS, ATIC, AK1, PCSK9, SORD, LCN2, GOT1, IPO5, TAGLN2, B2M, PFN1, SPINT1, ALDH9A1, CENPB, PRDX5, HSPA8, ANXA7, TPP2, GANAB, FKBP1A, GAPDH, S100A6, CDH3, LTA4H, CHERP, NAMPT, BPNT1, GSTP1, NPC2, FTH1, G6PD, YWHAZ, ACAD9, PGAM1, NAPRT, GSS, HSPH1, NDUFA13, NDRG1, GNPDA1, SOD2, GLRX3, TUBA1A, PNP, ANXA8, NPEPPS, RNPEP, ALDOA, PGD, UBE2L3, GLO1, ACO2, CD109, ITGB4, SDC4, PTGR1, KPNB1, MYDGF, PROCR, PLXNB2, ANXA5, FDPS, ANXA3, S100A2, MIF, ENO1, AHCY, HSP90B1, GART, NASP, FSCN1, TALDO1, UBA1, BCAM, HSPA9, ACAT2, NQO2, LDHA, PPIA, S100A11, ACTC1, UGP2, MDH1, P4HB, CDH1, PEPD, MSLN, GLOD4, RNH1, BLVRA, RAD23B, PRDX6, ALDOC, DPP3, CTSZ
